Source: Rummagene, which extracts columns of genes from supplementary tables. Genes are given as human symbols even where the study used another organism, and not in the table's order.

Genes (737): FAM135B, SLAMF9, CYBB, LPO, IL31RA, TEX15, LYZ, PARD3B, PRKAG3, MFSD2A, MATN4, GABRA4, HMSD, NMNAT2, SLC5A12, ASS1, IL13RA1, UGT1A10, AFF2, FCGR3A, CFAP57, ZNF648, CILP2, ODAD2, MSLN, SLC38A3, CCR2, PID1, ASPG, NTNG2, SCPEP1, SLC9A9, CLEC6A, ENHO, SRGAP1, GPR153, HHIP, KIF17, F5, SCN9A, TEKT1, SIM1, CACNA2D3, KCNC3, FFAR4, HORMAD1, CCR1, COL26A1, NWD1, PPM1J, COL4A5, CHRNA6, ACSM1, VSTM4, TFAP2A, CST7, IGSF6, USP44, EFNB3, SIGLEC9, CD14, RLN3, UGT1A1, RHBDL3, BCL6, SEL1L2, EFNA2, CIMAP1B, SLPI, SULT1C2, GPX6, TRPM8, TKTL1, XCR1, RASL12, SOSTDC1, C1QC, RNASE1, COTL1, ETV3L, KCNJ6, NKX3-1, FGD2, TTC29, PIWIL3, DNAJC5B, CPAMD8, GRID1, SLC17A2, KIF12, CD68, FBLN1, TMEM176B, RASGRF1, OGDHL, SCIMP, C1QA, PIGR, S100A9, LURAP1L, OPALIN, PGPEP1L, KCTD12, GPC6, BLNK, IL1R2, S100A8, KCNN2, LIPF, LILRB4, ARSF, DHRS9, CSF1R, TNNI2, TNFRSF4, OTOA, SMYD1, RBMS3, OR6C2, KRT86, PNCK, TBX18, PCBP3, ASTN1, NCF1, EPB41L3, SLC22A10, MS4A14, TNFSF10, CLRN3, CD300LD, MEFV, SCARA3, ROBO1, CTSV, PCDHB10, KRT16, CLEC2A, GABRB3, CD300LB, MCOLN2, GSG1L, CX3CR1, SLC44A3, TMEM132D, MT1M, SLC16A9, ATP12A, SLC11A1, FPR1, CLEC10A, GLI2, CD163L1, ONECUT2, HCK, PRRT4, CD24, FPR2, KCNJ3, FRMPD2, AGR2, FCN1, GJA1, DTX4, ABCC3, PLXNA4, CYP27C1, PLAAT5, NUDT10, LRRC74A, MMP2, PABPC4L, SLC26A11, NALF2, MSR1, SLC15A3, PCDHB11, ANKRD34B, PKIB, SHANK2, PNPLA1, POU4F1, EHF, MS4A6E, NECAB2, ACP3, TNFAIP2, GABRE, LILRB1, SMPDL3A, EPHB2, MS4A6A, ONECUT3, GPR32, CNIH3, CD1A, GXYLT2, GPR65, LGALS14, CIMIP2C, SIGLEC1, SLC51B, SPATA31E1, BRINP2, SGMS2, DNAAF3, ALOXE3, RGS9BP, PCDHB12, PCDHB9, UNC80, AK5, COLEC12, NCF2, PLD2, ASIC1, GABRR3, CCL23, VSIG4, GUCY2C, XKR7, CPM, CLEC4G, LAMC3, OR10H1, ODAD3, C1QB, LDLRAD3, SNAP91, RASD1, TMT1B, TWIST1, PENK, TACC2, KCNQ1, AGXT, AGBL1, MPEG1, CASP5, GNGT2, SIRPB1, UGT1A7, TLDC2, PLCH1, AMBN, TYMP, HHLA2, GJA3, FEZ1, DSC2, UGT1A8, CDKN2B, VSIR, DIPK1C, C2, TBC1D9, MYO1B, GIMAP4, SULF2, LILRA4, PTGDS, LRFN2, MEX3A, CMKLR1, MYCL, TIPE3, CRIP3, EGR2, DNAH8, SLC43A2, KCNE1, PPP1R17, MS4A7, KIAA0513, FOXF2, PIK3R2, RBM47, FCGR2A, GPBAR1, ZMYND15, MYOF, SERPINB2, WSCD1, FGD4, TEKT2, GFRA2, SLC7A7, KCNK10, THBS1, NUAK2, ZSCAN4, RRAS, KRT23, CD86, UGT1A9, SOWAHC, PTPRG, HPSE, SLC1A3, SLC22A1, CTSL, CLEC4F, SACK1A, CHST15, MAB21L4, S100A12, HMX3, CARD14, SOX1, HFE, CYP1B1, SYT8, RTN1, FAM20C, SPOCK1, RUBCNL, LEP, ADAMTS15, MMP16, CD1E, IL17RE, IL1RN, NKX3-2, UGT1A4, PGM5, LILRA5, NOD2, CD1D, CLEC4C, HMX2, FFAR2, TNFRSF18, DLL3, LYNX1, KRT80, GDF6, P2RY6, PLBD1, GRIK3, DMRTA2, COL6A5, TAFA5, GFRA3, IFI44L, HSPA6, TNFRSF8, IGSF9B, RUFY4, OR52K2, CCNJL, PHACTR3, C1orf141, AGMO, ZSCAN23, COL2A1, UGT1A3, HK3, ADGRE3, HTR7, CYTL1, CEP15, MYT1L, IRX5, RBP7, POPDC1, MAFB, SYT5, FAM221B, S1PR3, GASK1A, SSTR2, UGT1A6, CUEDC1, SIGLEC11, PDK4, POU2F2, IGF2R, KCNJ2, POPDC3, RGL1, FGR, LRP1, BLID, IGFBP2, UTF1, TNFRSF1B, PRSS3, SPIB, EDN3, COL4A6, RAB31, APOBEC3A, SCGB1A1, TREH, GIMAP8, TNFSF15, KCNIP1, HNMT, SHTN1, IL22RA2, DNER, NLRP12, ALOX5AP, TEX101, HGF, CD4, ADAP2, ADORA1, SGSH, UGT1A5, BHLHE23, CDA, FBP1, DPP10, TNFRSF11A, NEK5, PLXNB1, APLN, VCAN, MPO, LRRC25, LILRB3, SIGLEC14, PSAP, SIRPD, RNF212, INA, TKTL2, LOXL4, SASH1, NLRP4, WDR86, ABCA9, SNORC, SIGLEC7, SCARA5, CXCL11, TLR5, CUX2, TRIM15, OVCH1, KCNA5, KRT5, SLC8A1, CAV1, C5AR1, PTGER3, FGF13, CNTNAP5, LY86, PACSIN1, ACTL8, CYP19A1, L1TD1, ADORA3, RGS7, CDC42EP1, ATP6V0A4, HOXA13, UNCX, PDPN, LCN6, EBF4, RBPJL, CFAP90, IFNLR1, LILRA6, KCNJ15, LSAMP, OXGR1, ASGR2, LRP1B, TMEM132E, CDH23, CHMP1B, RASSF9, CYP39A1, LGALS2, CHRM3, SGK1, IRX6, ZBTB7C, LILRA1, SORCS2, ITGA7, TMEM132A, ITGAX, CXCL10, CTSS, PRSS2, MARCO, SAMD4A, ADCY2, RPH3A, ISL2, CD1C, CHAT, SCUBE1, FCER1G, FIGN, NPL, PTGER1, AZGP1, MYO7A, MTUS2, SECTM1, CD207, OLAH, UCHL1, ADAMTS20, CES1, C4BPB, VENTX, CADM3, AANAT, BTC, WIPF3, PTPRO, CLEC1A, LILRA3, SLC22A9, P2RY13, KLK1, IL10, RNASE11, MARCHF1, CCL1, TIFAB, LRRK2, KCNMB1, PTAFR, SLC12A3, TMTC1, IFI30, PTGIS, FCGR2C, RNASE6, KHDRBS3, GASK1B, TMEM132B, CLDN10, EPS8, HSPA4L, JPH1, APOA2, CD300E, PRLR, CADM1, UPP1, ZNF366, RPGRIP1, PGBD5, UPK3A, DPY19L2, LILRB5, ACVRL1, CYB5R2, MYBPH, UROC1, CD300C, DCANP1, DLX3, LIPN, LY96, LILRB2, SLC4A3, GGT6, ELANE, NXNL2, CD1B, SIX4, WNT9A, NRP1, ADGRD1, VDR, SDC2, GLIS3, TLR7, C3, UNC5A, BEND6, MAGEE2, SPOCK3, HMOX1, SNCAIP, CLEC7A, MOGAT1, MS4A4A, SLC16A2, UGT2B28, RGS2, KCNH3, ZNF385A, STOX2, EPCAM, IDO1, LAMP5, SAMHD1, REN, KRT17, CPA3, MCEMP1, SLC16A6, TRPV4, RIN2, IL5RA, COL27A1, FAM47E, SLC25A27, RASSF4, CNTN1, SIGLEC16, FN1, DOCK3, TFEB, POSTN, IER3, VWA2, FOLR1, PCDHB14, KIF26A, PILRA, ABI3, FMN1, MRC1, MISP, LGALS3, PTCHD4, FAM216B, KRT7, ZNF703, IL10RA, TLR8, CD209, ADA2, OASL, PGA3, CCR5, IGDCC4, MTMR11, SERINC2, ANXA5, STX11, CYP4F11, EBF3, KCNK13, ADAMTS1, UGT3A1, NLRC4, CRISPLD2, PPFIA4, PLA2G4C, IRF8, NPTX1, ITGB6, PADI6, TCEAL7, RCN3, FCER2, CD101, CXCL16, TGFBI, CAVIN3, SLC27A6, ITGB2, NLGN1, ERBB4, PDE4A, ADGRL3, CCL22, TREM2, ASGR1, SYT17, GPNMB, NETO1, VNN2, NIBAN3, TERB2, CLEC4A, SPMIP8, ADAMTS14, SLC6A12, SLC24A3, SLC28A3, EPHB1, DPPA3, GPR20, CSPG4, ATRNL1, LIPK, F3, CD93, DOK2, FCGR2B, SPATA31C1, ITGAM, DNAJC5G, TMEM176A, TNNI3, GLT1D1, FGL2, TMEM252, SERPINA1, FST, TMEM125, SLC37A2, CD163, SCN2A, MT1E, OAS1, FEV, PHEX, NRXN3, OR52K1, JAML, CDH2, KLF4, CAV2, SYDE1, PRSS12, DES, ARHGEF10L, SIX3, SELENOP, UGT3A2, PURG, SELENOV, BMP10, COBL, MYBPC1, AGT, FOLR2, C19orf38, FAM163A, SLC46A2, ZNF711, AQP9
Column: mmc4.xlsx-Supplemental_Table_3-Unnamed_4
Caption: -1.5 or ≥ 1.5 were differentially expressed in LILRB1high versus LILRB1low patients (Figure 8A; **Table S3**)  Table S3. Differentially expressed genes between high and low LILRB1 expression in the TCGA cohort

Genes (47): LAIR1, TNFSF18, CD28, CD200, TIGIT, IDO2, ADORA2A, HAVCR2, PDCD1LG2, PDCD1, CD40, CD27, CD86, CD48, TNFRSF18, HHLA2, LGALS9, CD276, NRP1, VSIR, BTLA, CD274, CD44, TNFSF14, TNFSF9, TNFRSF14, TNFRSF25, ICOS, CD70, CTLA4, KIR3DL1, TNFRSF4, CD160, ICOSLG, TNFRSF9, CD200R1, CD244, TNFSF15, VTCN1, CD40LG, TMIGD2, IDO1, TNFRSF8, TNFSF4, LAG3, CD80, BTNL2
Column: mmc3.xlsx-LILRB1-Supplemental_Table_2_Spearman_correlation_results_between_LILRBs_and_immune_checkpoints_in_TCGA_AML_dataset; mmc3.xlsx-LILRB2-Gene_Symbol; mmc3.xlsx-LILRB3-Gene_Symbol; mmc3.xlsx-LILRB4-Gene_Symbol; mmc3.xlsx-LILRB5-Gene_Symbol
Caption: describe by De Simone et al.36 Results from Spearman correlation analyses are given in **Table S2**  Table S2. Spearman correlation results between LILRBs and immune checkpoints in TCGA AML dataset

Paper: PMC9233190
